Gene lists read by software from the paper's tables and supplementary files (Rummagene). Names were converted to human gene symbols, whatever the organism studied; row order is not kept.

Genes (11): BMP6, BMPR1B, BMP4, BMP7, BMP2, IL6, STAT3, ACVR1, IL6R, BMPR1A, GDF15
Column: NIHMS949317-supplement-12.docx-0-Gene_Name
Caption: CA, USA and 400 nm primers. Three replicates were run for each sample. See **Supplementary Table 3**

Genes (5): BMP7, IL6, BMP2, BMP6, BMP4
Column: NIHMS949317-supplement-9.docx-0-Ligand

Genes (6): UGT2B17, TNFSF10, GDF15, MSMB, UGT2B15, TNFAIP3
Column: nihms949317.nxml--Unnamed_4; nihms949317.nxml--Unnamed_9
Caption: were significantly differentially expressed in MCF-7 spheroids, depending on the 3D culture condition (Supplementary **Table 2**)  Top 10 upregulated genes in 3D culture from differential expression analysis between monolayer and three spheroid conditionsGeneSymbolUGT2B15UGT2B17TNFSF10GDF15MIR21MSMBCMAHP (non-coding)CMAHP (coding)TNFAIP3CAPN9

Genes (7): UGT2B17, TNFAIP3, TNFSF10, CAPN9, GDF15, MSMB, UGT2B15
Column: nihms949317.nxml--Unnamed_14

Paper: PMC6054540
